Paper: PMC11807206
Gene lists read by software from the paper's tables and supplementary files (Rummagene). Names were converted to human gene symbols, whatever the organism studied; row order is not kept.

Column: 41467_2025_56740_MOESM1_ESM.pdf-1-Gene
Genes (6): MMGT1, PRNP, SLC11A2, SLC25A37, STEAP1, TFR2

Column: 41467_2025_56740_MOESM3_ESM.xlsx-sh_sign-Unnamed_1
Genes (608): A4GNT, ABCA1, ABCG8, ABI3BP, ACADS, ACSL5, ACSM1, ACTG1, ADAP1, ADH1A, ADH4, ADRA1D, AFDN, AIFM2, AKR1E2, ALK, AMH, AMZ2, AP1S1, APOL2, APP, AREL1, ARL14EP, ARL4D, ARPC1B, ARSF, ASB5, ASPNAT, ATG4B, ATP10B, ATP12A, ATP13A3, ATP5PB, ATP9A, B9D1, BARX1, BCL7B, BEND2, BTBD3, C14orf180, C1QL2, C1orf115, C1orf198, C1orf50, CA12, CADM1, CADM3, CALCRL, CAPN10, CAPN12, CAPZA1, CAPZA3, CASKIN1, CASP10, CASP3, CASP6, CBLN2, CC2D2B, CCDC3, CCDC81, CCDC87, CCL22, CCL3, CCN4, CCNDBP1, CCNL1, CCNO, CCR1, CCR10, CCR7, CD4, CD5L, CDC26, CDH3, CDKAL1, CDKN3, CDO1, CENPN, CEP55, CES1, CFAP20, CFAP54, CFAP58, CFAP96, CFLAR, CHIC2, CHST12, CHST15, CIB2, CIBAR1, CITED1, CLCC1, CLCN3, CLDN15, CLEC11A, CLEC16A, CLEC1B, CLEC7A, CLK2, CLN6, CLSTN3, CMTM3, CMYA5, CNOT6L, CNPY2, CNPY4, CNTF, COPA, COQ10B, COQ7, CORO1C, COX7A2, CRADD, CREB3L2, CREB3L4, CRYGD, CRYL1, CSF1, CSMD2, CSNK2A2, CTCFL, CTDSP2, CUL4A, CUL4B, CWF19L1, CXCL11, CXCR2, CYP11A1, CYP26B1, CYP2E1, CYP2S1, CYP51A1, DAZL, DCAF5, DCLK3, DDAH1, DECR1, DEFB123, DENND4C, DEPDC1B, DGKB, DGUOK, DHDDS, DHRS12, DHX34, DHX58, DLX2, DMD, DMKN, DNAH14, DNASE1L3, DNASE2, DOP1A, DOP1B, DPEP1, DSPP, DUS2, DUSP22, DUSP26, DYNC1LI2, DYRK1A, ECI1, ECT2L, EDF1, EGFR, EGR3, EIF3G, EMC2, EPC2, EPHA7, EPS8L1, ERC1, ERCC5, ERH, ERICH1, ESS2, ETV6, EWSR1, EXOSC1, FABP5, FADS2, FAM111B, FAM47C, FAM81B, FBXL19, FBXO21, FBXO43, FBXO45, FGF20, FGF5, FILIP1, FKBP5, FMO2, FNDC3B, FOXH1, FPGT, FREM1, FRMD8, FTHL17, FUCA2, FXR2, FZD10, FZD4, GAB3, GABPA, GABRQ, GAN, GBP1, GBX1, GDPD1, GFPT1, GGA3, GMFB, GNAI1, GPATCH3, GPR101, GPR155, GPR83, GPS2, GREB1, GRID2, GRK3, GSTA3, GSTK1, GTF2A1L, GTF2H3, GTF3C4, H1-0, H2AC14, H2BC3, H3C11, HINT1, HINT2, HMGB1, HMGCS1, HNRNPDL, HNRNPH1, HPS1, HRAS, HSF4, HSPB3, HSPH1, HUWE1, ICAM3, IDH1, IFT57, IGFLR1, IKBKB, IL1A, IL20RA, IL26, IL33, ILF2, INSL3, INTS4, IPO11, IPO4, IRAG1, IRX2, ISCU, ITLN2, ITPRIPL1, JUP, KCNA10, KCND3, KCNK5, KCNMB2, KCNS3, KCTD12, KDM1A, KIAA0586, KIAA1217, KIF12, KIF20B, KIF5B, KLHL25, KPRP, KRIT1, KRT16, KRTAP13-3, KRTAP5-5, LAMP3, LGALSL, LGMN, LIF, LINGO4, LMCD1, LPA, LPAR5, LPCAT3, LRCH1, LRIG3, LRP1B, LRRC39, LRRC59, LSM3, LSM6, LYG1, LYZL2, MAEL, MAGEC2, MAMDC2, MAP3K2, MAP3K3, MAP7, MAPK3, MARVELD2, MAST3, MDGA2, MEIS1, METTL21A, MFN2, MITD1, MKNK1, MMP2, MORN5, MOV10, MPL, MR1, MROH6, MRPL33, MRPL51, MRPS22, MTFR1L, MTSS1, MXI1, MXRA8, MYH3, MYH4, NALF2, NARS2, NCOA1, NDN, NDNF, NEDD9, NEFM, NFKBIL1, NKX2-1, NLK, NLRP12, NMNAT1, NODAL, NOL12, NPBWR1, NR2F2, NUBP1, NUBP2, NUCB2, NUTM2F, OAF, OGN, ONECUT2, OPCML, OR6B1, OR6C6, OSGIN1, OSMR, OSTM1, OTOA, OTOL1, P2RY2, PANX3, PAPOLA, PAQR8, PARP3, PC, PCOLCE, PCYOX1, PDCL2, PDE4C, PDGFA, PDGFRB, PDHX, PDZD2, PDZRN4, PEA15, PGD, PGR, PGRMC1, PHF19, PIGA, PIGC, PITPNA, PLAG1, PLEKHG3, PLEKHG7, PLOD1, PLPP5, PLXNA3, PLXND1, PMP22, POLDIP2, POLR1H, PORCN, POT1, PPIB, PPP1R12A, PPP1R1A, PPP2R3A, PRDM13, PRDM16, PRH2, PRKCD, PRKX, PRNP, PRP4K, PRPS2, PRRG4, PRRX2, PSG11, PSMD7, PSMG3, PTEN, PTPN1, PTPRK, PTPRR, PYROXD1, QDPR, RAB33B, RABGAP1L, RAP1B, RAPGEF2, RARA, RASSF4, RASSF6, RCC1L, RDX, RFX7, RGS16, RHNO1, RHOXF1, RIC8A, RNASE10, RNF113A, RNF125, RNF144A, RNF20, ROBO4, RP2, RPA1, RPL31, RPL3L, RPL7A, RPS15, RPS19BP1, RXRB, SAMD14, SAV1, SCIN, SCML2, SCNN1B, SDC2, SDHB, SEC31A, SEC62, SECISBP2, SERPINB7, SERTM1, SETD5, SFRP5, SH2D7, SHKBP1, SIRAL2, SLC10A4, SLC11A2, SLC16A4, SLC17A3, SLC1A1, SLC25A37, SLC26A5, SLC29A1, SLC30A8, SLC30A9, SLC32A1, SLC39A3, SLC39A8, SLC41A3, SLC45A1, SLC49A3, SLC5A1, SLC6A2, SMYD5, SNAP23, SNRPA1, SNRPE, SNRPF, SNTG1, SORCS3, SOX30, SPACA7, SPN, SPRR1B, SRP14, SRRM4, SRSF6, SSX3, STAB1, STAR, STEAP1, STIM1, STX10, STXBP3, STYX, SUDS3, SUPT3H, SYTL5, SZT2, TAC3, TACR3, TAF7L, TBC1D15, TBC1D8, TBL1X, TBR1, TBX19, TEAD1, TEX101, TEX264, TFR2, TG, THAP12, TICRR, TIMM50, TJP1, TLCD4, TLX1, TM4SF4, TMEM102, TMEM120A, TMEM121, TMEM129, TMEM134, TMEM52, TMEM82, TMEM98, TNFSF4, TNK1, TP53TG5, TPST1, TRA2A, TRADD, TRAF7, TRAFD1, TRAPPC13, TRAPPC9, TRIM14, TRIM33, TRIML1, TRIML2, TRPC7, TSC22D2, TSPO2, TTC16, TTC31, TTLL5, TUBGCP2, TWF1, TXNL4B, U2AF2, UBB, UBR4, UGT1A1, UGT2A3, UMOD, UMODL1, UPB1, UPP2, USP20, USP21, USP22, VARS1, VASN, VCX2, VGLL1, VLDLR, VPS29, VPS33A, WARS1, WDFY4, WDR1, WFDC13, WFDC2, WFDC8, XRCC4, YIPF1, YPEL2, YWHAE, YY2, ZBTB12, ZBTB18, ZBTB40, ZDHHC17, ZEB2, ZNF14, ZNF160, ZNF174, ZNF219, ZNF280B, ZNF311, ZNF516, ZNF592, ZNF615, ZNF628, ZNF670, ZNF696, ZNF710, ZSCAN21, ZZZ3

Column: 41467_2025_56740_MOESM6_ESM.xlsx-Sheet1-SUPPLEMENTARY_DATASET_4_List_of_the_siRNAs_used_in_the_study; 41467_2025_56740_MOESM6_ESM.xlsx-Sheet2-APP
Genes (18): APP, FTHL17, ISCU, MMGT1, MTF1, NECTIN1, PRNP, SLC1A1, SLC25A37, SLC30A8, SLC30A9, SLC39A3, SLC39A8, STEAP1, STEAP2, STEAP3, TFR2, TRPC7
